Paper: PMC11240180
Gene lists read by software from the paper's tables and supplementary files (Rummagene). Names were converted to human gene symbols, whatever the organism studied; row order is not kept.

Column: main.nxml-Table_5-Target; mmc1.pdf-1-Unnamed_0; mmc2.pdf-12-Unnamed_0
Genes (7): VDR, MAPK1, PKM, ALDH1A1, GBA1, FEN1, KAT2A
